Paper: PMC10032268
Gene lists read by software from the paper's tables and supplementary files (Rummagene). Names were converted to human gene symbols, whatever the organism studied; row order is not kept.

Column: 40815_2023_Article_1481.nxml--Dimension_Criteria; 40815_2023_Article_1481.nxml--Code
Caption: the above matrices, the inter-network relations between dimensions and criteria could be calculated (Table **8**)  Interrelations and cause-effect relationships between Dimensions/CriteriaD1D2D3C11C12C13C14C21C22C23C31C32C33C34
Genes (9): POLR3G POLR3F NUCLEOLIN CKLF DIO2 CD82 TBL1XR1 DIO3 SUPT20H
